Gene lists read by software from the paper's tables and supplementary files (Rummagene). Names were converted to human gene symbols, whatever the organism studied; row order is not kept.

Genes (7): CD48 RIGI TLR2 TLR3 TLR4 TLR7 TLR9
Column: ijms-20-04241.nxml--Associated_MC_Receptor

Paper: PMC6747121
